Paper: PMC8554549
Gene lists read by software from the paper's tables and supplementary files (Rummagene). Names were converted to human gene symbols, whatever the organism studied; row order is not kept.

Column: sj-docx-1-tam-10.1177_17588359211053412.docx-1-Unnamed_0
Caption: sj-docx-1-tam-10.1177_17588359211053412 – Supplemental material for Ovarian metastases of pancreatic adenocarcinoma: clinical presentation, role of surgery, and potential value of the mutational profile for the differential diagnosis with primary mucinous ovarian carcinoma  Click here for additional data file
Genes (21): CDKN2A, SMAD4, ERBB3, SMARCA4, KRAS, ELF3, TTF1, FBXW7, GNAS, BRAF, RNF43, KLF5, TP53, ARID1A, DCLK1, ADGRL3, PIK3CA, LRRK2, CTNNB1, ATR, BRCA1
